Paper: PMC4230838
Source: Rummagene, which extracts columns of genes from supplementary tables. Genes are given as human symbols even where the study used another organism, and not in the table's order.

Column: pgen.1004764.pdf-0-Mammalian_homolog
Genes (7): ADCK1, CDK12, MAP2K1, PDPK1, PRKCE, STK38, TLK1
